Paper: PMC5976837
Gene lists read by software from the paper's tables and supplementary files (Rummagene). Names were converted to human gene symbols, whatever the organism studied; row order is not kept.

Column: main.nxml--Gene
Caption: apabetalone on plasma protein levels in the CKD cohort was analyzed 12 hours postdose (**Table 5**)  Effect of apabetalone on CKD and cardiovascular disease protein biomarkers in plasma from CKD and control patientsP valueaIL6IL17AIL15RAIL12A IL12BIL12B IL23AIL1AFN1MMP3MMP10SPP1SERPINE1PLATSELPPLAUC3C5
Genes (14): IL1A, MMP10, IL15RA, SELP, PLAT, C5, FN1, IL6, SPP1, C3, MMP3, IL17A, SERPINE1, PLAU

Column: mmc4.xlsx-Uremic_Toxins-Unnamed_1
Caption: Table S4Uremic toxins enriched in the plasma from CKD cohort relative to the control cohort
Genes (13): B2M, IGF1, CST3, TNF, POMC, CFD, PTH, RETN, MB, ANG, RBP4, NPPA, VEGFA

Column: mmc3.xlsx-CKD_plasma_SOMAscan-Unnamed_1
Caption: Table S3Complete annotated list of 288 proteins enriched in CKD (P < 0.05, Mann-Whitney test). Baseline comparison of cohort 1 versus cohort 2 (enrichment: red indicates upregulation, blue indicates downregulation), and its statistical significance are shown in columns D, E, and F. References supporting links to renal, cardiovascular or inflammatory diseases and diabetes are listed columns H and I). Plasma proteomic studies that identified protein enrichment in CKD patients are cited (column J)
Genes (284): DLL1, IL18BP, TNFRSF17, CADM1, MUC1, SLPI, CST3, STC1, UNC5D, CXCL9, TNFSF15, ZNRF3, ADCYAP1, CADM3, GHRL, EFNA4, CCDC80, JUN, SPARCL1, MMP10, CD48, DLL4, EPHB6, RELT, PDCD1LG2, CCL3L1, NCR1, EDA2R, MMP12, CRELD1, CST5, POSTN, ERP29, TFF2, GFRA2, SPP1, SCT, KLK6, CCL4L1, PLA2G1B, LTBP4, CXCL16, CX3CL1, PGM1, BCL6, TNFRSF9, JAM2, IGFBP1, F2, FGG, FSTL3, IL13RA1, GPD1, LGALS3, IFNB1, SPOCK2, PIANP, ADGRG5, CCL23, LYZ, PSMD7, THBS4, FCER2, EGFR, EFNA5, CSRP3, CTSV, GPC3, MB, GZMH, TNFRSF4, GSN, VEGFA, MAP2K1, FAS, BST1, PTH, NOTCH2, GAS1, NPPA, CD4, PDE9A, EPHA2, ANG, EPHB2, TGFBR3, GSTP1, PRLR, B2M, TNF, REN, TPSB2, RBM39, TNFRSF1B, ASGR1, CCL22, EFNB2, SFN, FSTL1, IL6R, UBE2G2, RARRES2, TNFRSF1A, CD55, MATN2, MAP2K2, PTN, CTSZ, SIGLEC14, CASP10, PARK7, NGF, MAPK11, IL17RC, EFNA2, LGALS2, CSF3, PRSS22, GRN, FLRT3, CCL11, CNDP1, IL17F, SLAMF6, PPY, HSPA1A, DSC2, BMPR2, DKK3, CD83, CCL18, IL1R1, BMP10, MMP3, CST1, TNFRSF14, PRSS1, HJV, VEGFD, RETN, ROR1, IL22, ANGPT2, IGFBP6, CD93, IL9, ESAM, MCL1, SCARF1, CHRDL1, RBP4, LUM, HTRA2, LAYN, PI3, CSF2, CNTN2, EPHA5, IDS, NCR3, CST6, DCTN2, PRKACA, IL16, EPHA1, IGF1, TYK2, ADAMTS13, PCSK7, GCG, LSAMP, MFGE8, REG4, TNFRSF8, CNTFR, LGALS9, CAPG, GDF15, CCL15, ANP32B, CFC1, KLK8, CDNF, SERPINF1, NBL1, IL6ST, WFIKKN2, FABP1, CAST, TFF3, CCL16, WIF1, IGFBP5, H3C1, AFM, UNC5C, BOC, SCARF2, CHGA, S100A7, FAM3B, SECTM1, NOTCH1, CHST15, CD274, TNFRSF21, PYY, REG1A, PLAUR, CCL14, AFP, CFD, LRP1, CXCL12, PDGFRA, SPON1, SLITRK5, TYRO3, MMP7, IL20RA, PRSS2, PAPPA, KLK11, CA4, IBSP, FGFR1, RGMA, FOLH1, LCN2, FCN2, DSG1, CDH1, LY9, F3, CST2, NRXN1, CD200, JAG1, SEMA5A, FLRT2, HAVCR2, VCAM1, ENG, RGMB, MIA, CSF1, COL18A1, FGF23, AGRP, CKB, CD300C, IL15RA, SMOC1, TNNI2, CTSS, TNFRSF12A, IL34, RTN4R, EFEMP1, NRXN3, APOL1, EFNB1, TNFSF13B, KPNA2, FAM3D, IGFBP2, HAPLN1, THBS2, SOD3, TYMS, FGF20, SERPINF2, FABP3, NEGR1, DPT, COTL1, C5, CD59, CHI3L1, IGFBP4, TNFRSF19, MAPK9, IL10RB, IFNGR1
